Paper: PMC6757283
Gene lists read by software from the paper's tables and supplementary files (Rummagene). Names were converted to human gene symbols, whatever the organism studied; row order is not kept.

Column: MI2019-7634761.nxml--Target_genes
Caption: samples were run in triplicate. The relative expression was calculated by the 2−ΔΔCt method. **Table 1**  Sequence of primers used for qPCRIL-1αIL-1βIL-6TNF-αCCL2CCL3CCL4CCL5CCL7CXCL1CXCL10GAPDH
Genes (10): CCL2, CCL3, CCL4, CCL5, CCL7, CXCL1, CXCL10, GAPDH, IL1B, IL6
